Gene lists read by software from the paper's tables and supplementary files (Rummagene). Names were converted to human gene symbols, whatever the organism studied; row order is not kept.

Genes (12): HSPB7 SPPL2C FHOD3 TBX3 BAG3 MMP11 PLN PRKCA SLC6A6 ADPRHL1 ALPK3 CDKN1A
Column: v1.xml-Table_1-Unnamed_11; v2.xml-Table_1-Unnamed_11

Genes (23): ADPRHL1 FHOD3 CDKN1A BAG3 TBX3 SLC6A6 CYP2R1 PLN AZU1 MAP3K7CL ALPK3 FNDC3B PROB1 HSPB7 TCF7L2 SSPN TTN MTSS1 TRDN CHRNB4 PRKCA STRN MMP11
Column: v1.xml-Table_2-Locus_name; v2.xml-Table_2-Locus_name

Paper: PMC8240954
